Paper: PMC4466639
Source: Rummagene, which extracts columns of genes from supplementary tables. Genes are given as human symbols even where the study used another organism, and not in the table's order.

Column: oncotarget-06-6627-s001.pdf-3-β-actin
Caption: greater self-renewal capacity than those in the main population of the HCCLM3 cell line (**Supplementary Figures S1A and S1B**)
Genes (6): ABCB1, ABCC1, ABCG2, BMI1, KRT19, SPP1
